Paper: PMC9465881 (part 5 of 5)
Source: Rummagene, which extracts columns of genes from supplementary tables. Genes are given as human symbols even where the study used another organism, and not in the table's order.

Column: 13148_2022_1329_MOESM3_ESM.xlsx-NotSignif-Gene_names
Caption: three important oncogenes turned out to be good AzaC or AzadC response markers in MOLM-1**3**  Additional file 3. Proteomics data MOLM-13 2.5 μM AzaC
Genes (2446): AARS2, HDHD3, PLD4, GUSB, CS, INTS7, ITPR1, RPS18, ASNS, FARSB, GSTK1, TASOR, TAB1, CIRBP, RABL6, ATP5PF, TUBGCP2, AP1S1, SAMHD1, NSD2, NEK7, PITPNB, PRMT1, MRPL28, LAP3, MIF, TSLIG3B, FNDC3B, FLNB, PSMA5, RPL23, NAGA, DDX46, MRPS16, ZC3H4, ATP6V1D, TPD52L2, NDUFB9, TRIM28, HK1, SNX2, GALK2, RBBP7, AGO2, DNPEP, ETV6, NCOA5, NDRG1, APEX1, WDR36, HNRNPK, NUP205, MYO1F, LEO1, KIF2C, APMAP, TIMM13, GAK, SLC3A2, FYN, RPL18A, CCT2, TMEM43, RPIA, COQ8A, USP5, CRKL, EIF6, PHGDH, SMARCB1, TOMM34, LTA4H, VPS25, THUMPD1, NGDN, EIF2A, FASN, PIK3C3, GAA, SF3B1, PRP4K, CCT5, WDR18, JAK1, ZBTB7A, CLK3, SFXN3, GNAI2, NDUFB8, KARS1, FXR1, SIRPA, SF3B6, FEN1, ARSB, TTC9C, SPCS2, SLC25A32, RAB10, FKBP15, SART3, ECH1, POLR3D, VPS4A, ARL6IP5, FUBP1, VPS35, SPAG9, SOWAHD, RAB21, GINS4, KLF16, RRS1, GNB4, SRI, NSFL1C, ATG9A, SEC23IP, SCAF4, YTHDC2, PPIF, HGH1, FBRSL1, UBA3, MAPK1, FLI1, DNAJB6, ERAP1, EMG1, RPS4Y1, CKB, SNU13, TRMT10C, VPS4B, DUT, NUP35, WDR12, RBM39, ZCCHC8, RIOK2, MDC1, OXCT1, UTP6, DHX33, ATXN3, ARAP1, RBM15, ANKFY1, ATP1B3, YBX3, ACTR1B, PPP1R9B, MATR3, IDH1, ANAPC2, VRK1, XRCC1, SSR1, RIF1, HNRNPUL1, PUF60, IGF2R, PABPC1, FAM120B, CARM1, ACAT2, PYCARD, CLPX, CLPTM1L, SRP54, PNKP, SEC13, CBR1, SCLY, NCDN, RIDA, CTSC, CNOT6L, ANAPC5, RPS9, ZFPL1, API5, RIOK1, FKBP4, GPSM3, TFIP11, OTUD6B, PNO1, AP5M1, POMP, BLVRB, CHTF18, SMG9, RTN4, POLR1A, METTL1, TRIM25, ACACA, PLEK, IRF2BP2, LARP1, NHP2, DBI, MTREX, RAB14, LRRC40, NT5C2, GOLGA3, SRSF5, MCCC2, DHX29, NCAPG, CPOX, TSC2, DHX30, HAUS5, PTPN11, PDXDC1, BDH1, EIF3D, PSMA1, FAM50A, SART1, POLA1, DBNL, PLRG1, HEXB, CSNK2A2, WDR33, EPRS1, CCDC97, SDHA, HDAC3, CPPED1, ATXN10, PARP10, TBCD, KBTBD11, VAV3, WDR26, LSM3, POLR2D, ARPC5, NCAPD2, BMS1, PCNA, CNN2, PQBP1, CLEC11A, NMD3, ARID1B, ATP6V1C1, DIP2B, NOC3L, UBR4, VARS1, SPEN, TRIP4, SORD, AAK1, CISD2, TONSL, LNPEP, TXN, OSGEP, PSMC6, TNPO2, TESC, DCXR, AFG2A, IPO7, NUDT5, NSD3, UTP25, SRSF10, EEF1B2, GLOD4, RAP1GDS1, GRWD1, PDS5B, NSUN6, SNRPB2, TTC4, ACTR2, GFM1, MRPL49, CAPG, PPM1F, SRP68, RBM7, EVI2B, LMBRD1, RPL27A, CUL1, PTPRJ, POLD2, CENPV, PCYT2, QTRT1, MRPL46, EEF2, HSD17B10, NDUFS2, PDIA5, ZNF207, VPS33A, SDF2L1, COPE, GGA2, KMT2D, NUP43, CPNE8, ATP6V1B2, POLR1G, ZNF622, TNPO3, FUBP3, CCT6A, NHERF1, STAT3, MICAL1, YWHAH, ETFB, SSBP1, RCSD1, CADM1, DPP9, CNOT7, RPS5, ATP6V1A, PPAT, BCAT1, WAS, ERP29, CNOT10, PSMD6, DOK2, PSMB2, OPA1, OVCA2, CPT2, LTN1, UTP20, ABCE1, MED15, MGST3, IRGQ, FES, TMED9, RBM28, BOP1, ANXA11, TUBGCP3, DTYMK, VDAC1, ARFIP1, CAND1, EXOC2, XPNPEP1, EEF1E1, FMR1, UNC13D, RRBP1, TXNL1, NOP14, AGPAT5, ERP44, SLC29A1, GOT1, PSPH, RPL31, HCFC1, TBC1D5, PAF1, LSM7, HNRNPLL, PHF5A, RRP1, ALDOA, GRPEL1, ARHGEF1, EHBP1L1, UBLCP1, TGS1, RAB44, SNRNP200, MED23, NOP58, TRRAP, VPS26A, IGFBP7, DPM3, CLASP1, RRM1, CHD4, COPS2, NOC4L, NDUFA9, IDE, PRPF31, RPS27L, MRE11, EXOSC10, CPSF7, GLRX3, NSUN5, MSH2, TNPO1, C8orf33, SMC2, CELF2, NNT, OSTF1, GTF2I, PYCR2, CLTC, CLCN7, IREB2, GALM, EIF3A, EVL, MRPS2, DCAF7, DYSF, CNOT3, RAN, ALDOC, UNK, RPF2, NUP88, EIF3L, HSD17B4, LYN, URGCP, SLC25A3, TIMM50, GPHN, EMC8, PDS5A, DOCK2, TRMT6, RPUSD2, NIFK, MRPL23, BAG2, PTPN6, SAMM50, FARS2, PIH1D1, CHMP4A, KCMF1, STIP1, TPI1, MRPL19, HNRNPH2, ACAT1, AP3D1, PIKFYVE, ERH, OLA1, GSS, CTBP1, RPL38, POLRMT, H4C1, ELAVL1, ALDH1L2, ABCB10, GLUL, GSTP1, TARS2, KDM3A, CSK, NPM3, CCDC51, NAP1L1, PAFAH1B1, PEX5, IPO11, PES1, BCAP31, GTF3C4, ITGA4, MTOR, UBQLN1, CCT7, DPP8, IMP3, ESYT2, PYGB, GSTO1, SLC7A1, WDR74, CSTB, HTATSF1, IPO9, PRPF6, PRDX4, DYNC1LI1, SFPQ, KIFBP, RREB1, NCAPH2, NDUFB1, MRPL37, APOBEC3C, LIG3, NUP50, MTCH2, UBA1, POLR2H, DAXX, GNL2, ENOPH1, URB2, DDX1, CCT3, PSMD7, EIF4H, RPS6KA1, PPP6R1, RPS7, CDC16, PDCD6IP, DHX8, UQCRC2, RPS3A, NPM1, TUBGCP4, SMARCE1, RPS13, EZH2, RANBP6, INPP5D, RDH13, COPS3, NUP85, CCT8, TFRC, PGM2, IDH3A, CALR, LRCH4, NUDC, KDM3B, CUL4A, AFG3L2, PDIA4, HNRNPA3, LRRC47, ACTL6A, COPS5, MTHFD1L, MLKL, DDX54, ARAF, ACAA1, WNK1, NAT10, CHD1L, KIF22, RBCK1, TWF2, PTP4A2, TXLNA, USP19, XRCC4, MEPCE, DOCK10, ANXA5, PYM1, LARS1, KPNB1, PDAP1, FRY, EIF3B, RPN1, DDX27, ACAD9, PHF3, BRIX1, ATP5F1B, CHERP, ACSF3, SSR4, WAPL, MEMO1, WDR41, ELANE, IDH3B, RPS23, GRHPR, IK, EMC1, PEPD, HADHB, TOMM22, LPCAT2, NUDT21, NDUFV2, NUP155, NDUFS3, RPL9, AGL, SETDB1, MCM2, TBC1D13, RPL7, ABCF1, HSPBP1, SMARCD2, ABHD14B, MCAT, MTAP, MRPS24, NOM1, LONP2, LYPLA1, EIF3I, EPS15, ECHS1, CPSF6, SNX17, TRADD, SRSF3, DNAAF5, SETD3, KHDRBS1, EIF2B4, PRKRA, EIF4A2, DACH1, RMDN1, ANP32B, GEMIN4, ATM, FECH, PRG2, TERF2IP, PPP1R8, TSR1, EHD4, DCPS, SEH1L, TTI1, EXOC5, AK2, TTLL12, THOC1, USP36, HNRNPF, EMC2, NUP153, CTCF, IPO5, FANCI, DNAJA2, PKM, PPIA, RO60, TUFM, MSH6, BCLAF1, BZW2, RPL23A, PPP1CB, VPS13D, RNF40, DCP1A, ZCCHC3, PMPCB, TM9SF2, DNPH1, PFDN1, SUCLG2, DENND3, SUN2, ARMC8, TRIM38, DNAJA3, ALAD, SEC63, GATAD2B, HSD17B11, IGF2BP2, NBN, SSB, RNF31, TRMT2A, PURA, BPNT1, NUP98, CIAPIN1, HMOX2, SPG21, ARFGEF2, PLOD1, OARD1, PRIM1, HK2, SEC24C, RHOT2, PBDC1, INF2, GPKOW, ARHGDIA, LBR, TM9SF3, PRPF3, EMD, RPL12, TTF2, PHF6, ELP2, RB1, MAP1S, MRPS6, EIF4G1, GGH, DNAJC7, ATP5MK, LCP2, RBM22, TPD52, PDIA3, DIAPH1, RPS16, LRBA, SAE1, ARHGDIB, AP5B1, SCAMP2, SLC1A5, TUBA1A, GCLC, VPS35L, FOXK2, SEPHS1, HNMT, SPTAN1, SYK, STOML2, MRI1, BTAF1, CTSB, GPI, PPP1CA, RBM25, TUBB6, PIK3R4, CARS2, AAAS, LRCH3, COX6C, AP5Z1, TCF20, PSMC4, PPP1CC, GCAT, SRSF7, ATXN2L, SNRPD3, DIS3L2, PHB2, RANGAP1, PACSIN2, TFCP2, TUBA1C, COPG2, BRD7, C1QBP, RUFY1, UPF1, PELO, OXA1L, BYSL, MTMR1, NPLOC4, CISD1, SIN3A, NUCB1, RAB3GAP1, AKAP8, EHMT2, MDH2, PIN1, DNAJA1, SCAF11, DNAJC10, MAP3K20, ACSS1, MTDH, PAIP1, KPNA3, RNASEH2C, CORO1A, TOP1, DDX51, EXOSC7, MRPL17, MT-CO2, RASA1, DDX3X, TBCE, FHL3, HVCN1, RRP9, KLC1, SNRPE, NLE1, SYMPK, BAX, GTF2F2, HINT1, STAMBP, COMT, FDFT1, MCM4, ANKRD17, BASP1, NAGLU, AKAP8L, CYC1, SMC1A, GTF2E1, SKP1, XPOT, VAV1, INTS13, TOP2B, MIA2, SLC25A12, TRIP13, STAM, DARS1, AIP, NELFE, SPOUT1, USP34, FLAD1, STAT1, SQOR, LMNB1, OPLAH, HSPE1, PYCR3, GNPDA1, NIT1, RNH1, FAH, GPCPD1, CCDC124, COASY, CHD8, RBM34, ATP6V1E1, CWC22, STK4, TOMM40, PSME4, PRPS1, EDC4, AHCY, EIF5, MFAP1, MRPL57, FKBP5, TBK1, SLC16A3, OSBPL5, WARS1, CTU1, IARS2, POLR2A, FUS, TPR, SMC3, RPL13, CIAO1, PPP2R5C, LRPPRC, FASTKD4, MCFD2, SRPRA, NOL9, ARPC1B, TSNAX, PPM1G, TRAP1, HDDC2, TUBB, INTS4, NUDT19, EIF2S2, VAPA, ETHE1, U2AF2, PFAS, PRCP, POLR3E, DNTTIP2, KLHDC4, MMGT1, SND1, GART, CDKN2AIP, PSMF1, LMAN2, PPIL1, PHIP, AP3B1, CPQ, ATR, SNW1, LACTB2, RAE1, RPL4, PTRH2, ILF3, ADNP, DDOST, CHLSN, GPS1, FLOT1, RPS14, RAVER1, RAB5C, BCS1L, LRRFIP1, AIMP2, RAB2A, MCM7, INTS9, ITCH, PITRM1, BSG, PSAT1, DDRGK1, VBP1, NUCLEOLIN, WDR75, PNP, ATP6V0A1, GPN3, TRAF6, PRKCSH, HACL1, MOGS, UTP3, GALK1, MTF2, UGDH, NIP7, VLDLR, MMS19, MRPS27, HERC4, NARS1, MAT2B, PDCD4, AHNAK, UHRF1, RAD21, WDR77, HDAC2, MED1, PRPF8, TLN1, NOP9, RABEPK, UBQLN4, CBS, OSBPL8, EZR, ATAD3A, UBA6, RPS6KA4, P3H1, PRRC1, NUP214, MDH1, TYMS, SEC61A1, FTL, TBC1D9B, EIF2B3, UFD1, OGT, UBA7, NFS1, PPP1R27, EML2, RANBP1, HPS6, SPC24, BRAP, ADA, GIGYF2, ECSIT, PRRC2A, USP24, KIAA0930, TATDN1, SSRP1, URB1, LUC7L, TAOK3, CPSF3, GSR, GHDC, MRPL1, SYNE3, RTCB, RPL27, HDHD5, EEF1G, DEF6, PBRM1, ARHGAP35, PRKAR2A, SLC44A1, CSTF3, FMNL1, DOCK8, PLIN3, FBXO38, GINS3, RPRD1B, USP14, CHMP7, TRAPPC3, TYSND1, CASP1, AGA, COPB2, PRKCB, RIOX1, HSPA5, SCRIB, UTP18, ATP5PO, GPN1, CAPRIN1, MRPL10, UMPS, MAPKAPK3, SACM1L, EOGT, CPD, RNF213, CIAO2B, NAT1, PRDX2, PLXNB2, FDPS, GAPDH, MAPRE2, EPS15L1, BIRC6, PPID, ERLIN1, NUTF2, EIF3J, WASHC5, UBE3C, RPS6KA3, NCF4, LPXN, RUNX1, SMARCA4, DFFA, DNAJC9, MCM6, TOR1AIP1, REPS1, AASDHPPT, VIRMA, ANXA4, RAB35, H1-5, RANBP2, TAGLN2, ACO1, TPM3, PRPF19, PUS1, FLNA, NPEPPS, KEAP1, LIG1, UBTF, EIF4A3, RECQL, SCAMP3, TMEM214, RAP1B, CNTRL, ELF1, DHX37, CD70, ESD, IMPACT, CLUH, ASS1, ERAP2, ANKHD1, MON2, PSMB4, MLH1, EHHADH, FABP5, RBM4, ATP5PD, NAA50, N4BP1, AFG2B, WDR1, NASP, PPM1B, RARS1, CCDC22, PPIG, EEF1D, HSPA4L, POLE3, MRPS31, TACC3, GSPT1, TOPBP1, HNRNPA2B1, DDX23, RAB3D, NUP210, GTF3C1, GSN, PWP2, PDE12, SUGT1, INTS5, EHD1, ARFGAP2, PLPBP, CDK6, RPL24, DDB2, IARS1, TPP2, CCDC6, GOT2, GNB2, GYS1, RRM2, DNAJB11, MTHFD1, AP3M1, RPL6, POLR1B, STK24, STAT6, CAPN1, SQSTM1, POP7, TSG101, CENPB, RNASEH2B, UCHL3, RPS6, AHCTF1, UBAP2, POR, AIFM1, SYF2, HNRNPH3, ACBD3, TIMM44, ARCN1, LYST, WDFY4, DERL1, EXOC7, APAF1, ILF2, MED16, DAZAP1, LSM2, UGGT1, DARS2, AIMP1, TACC1, IRF2BP1, KTI12, ARID2, PRPSAP2, FAF2, TOR1AIP2, HNRNPA0, RALY, NUP37, PRSS57, TRIP10, MAPKAPK2, STT3A, COTL1, ACP1, PRDX6, SNX12, RFC1, RPS4X, PFN1, SDCBP, APOBR, RAB7A, GFPT1, TSFM, TMPO, SRSF1, PREP, NGLY1, GM2A, C16orf54, NACA, RNASET2, PDHA1, RPA2, INTS2, PRPF4, INTS1, SNRNP70, BCL2, LAS1L, SRRM2, EIF3F, CARS1, ACTR3, PUM2, EMC7, CAD, RETREG2, ATL2, TTC27, PSMD12, TMOD3, DUSP3, PA2G4, RINL, ICAM3, TRIP6, NBAS, PDCD5, AP2A2, IMPA1, AKR1A1, RRP12, GOLPH3, MRPS18B, ACSL1, ARPC3, QTRT2, DAGLB, HERC2, SKIC2, CKAP5, ENSA, RACK1, WDR6, EIF4A1, PPP2R2A, SRP72, HSPD1, ITGA5, DDI2, CALCOCO2, PNPT1, OGA, MPG, RNPEP, POLR1C, RFC3, ESF1, MRM3, NDUFB11, VAT1, NTMT1, RPA1, GNA13, QNG1, NIPBL, GFUS, BIN2, BCCIP, MBLAC2, PC, PCMT1, ATXN2, EIF4E, ZC3HAV1, M6PR, RALBP1, TRIM56, NAPRT, MTA2, KIF5B, DBN1, WDR48, HLA-C, AQR, CSDE1, YIF1B, NDUFA10, LMNB2, G3BP1, TELO2, RPL19, CIP2A, COG7, RHOG, RPS15A, UBE2M, RPL36, CLN6, PTPN7, DDX41, DDX5, PSME3, SUCLA2, CUL9, SPTLC1, ACSL5, CYRIB, PNN, CLPP, NBEAL2, TCERG1, RPA3, HNRNPU, COX5A, YWHAE, POMK, OAT, RNF114, SARS2, DPP3, PHAX, PRTN3, ARID1A, CHI3L1, CTSG, SH3BGRL3, SH3KBP1, ZC3H14, ZNF592, PSMA3, H3C15, PPP1R11, PAK1IP1, DPYSL2, PSPC1, HYPK, MCRIP2, HECTD3, NRDC, ALDH18A1, YLPM1, SLC1A4, NEK9, SATB2, TUBA4A, ERLIN2, PHB1, NCLN, UPF2, FOXRED1, COPS6, ADSL, HEATR5B, GMPPA, SPR, MFF, SUPT5H, IPO4, USO1, GTPBP1, CLINT1, HSP90AB1, RPS3, SLC25A5, ARRB1, GNPAT, RPL5, HNRNPH1, MPST, HSPA1L, SLC16A1, CORO1C, AKR7A2, RPAP1, ACOT8, MAVS, COG8, WRNIP1, CORO7, WDR37, CNPY3, RPS17, PLBD2, SNX5, TCIRG1, DDX17, SOD1, CWF19L1, PPP1R14B, NCAPG2, AP2A1, DNAJC2, ASCC3, CD74, STXBP2, MRPL24, XRCC6, SET, SEC31A, SMC4, COPS4, HACL2, PDCD6, XPO5, CHORDC1, FBXO30, DDX47, ARIH1, GET3, CBX3, EXOSC6, TAF15, LEMD2, PPP2R1A, ARHGAP4, VCL, PSMC2, MTMR14, EIF3G, PSMD13, ARHGEF6, DYNC1I2, GNL3, PML, POLR2C, ABCF3, TARS1, PKN1, ATP6V1G1, OGFOD1, LAMP2, PIK3CD, RCC2, BID, FTSJ3, UBXN6, ARHGAP45, PGAM5, HOOK3, ATP5F1A, TAF2, PAFAH1B2, PSMD2, ARPC5L, TSN, TSSC4, ANAPC7, HNRNPDL, RRM2B, SNF8, LDHB, DRG1, NLN, LGALS9, VCP, ARMH3, PRDX5, CUTA, MAP2K7, CNDP2, NDUFS7, SNRPD2, CAPZB, TTC1, FSCN1, GOSR2, AKR7A3, DDX39A, SLX9, DUS3L, EIF1AY, ASF1B, KIAA2013, CUL3, GYG1, TXNRD2, VDAC2, ETF1, SEC23A, RNGTT, POLA2, TRAF3IP3, DCTN2, MCM5, NUP93, DHX38, HSPH1, DNAJC8, NFATC2, COQ6, RPLP2, HSPA9, TCOF1, RBBP4, LENG8, CYB5R4, STAT5A, ABCD3, GGCT, NIT2, GMIP, CAPZA2, ACTB, ZMPSTE24, USP47, YARS1, PARN, DHX9, USP9X, ZNF598, TEX30, OS9, HSPA8, PARP1, PSME1, USP7, PSMD9, NCKAP1L, MCM3, SLC25A15, CDK5RAP3, LRRC59, LRRC8C, ASF1A, RNASEL, SAFB, PMPCA, HACD3, UBA2, UQCRH, RTRAF, NCBP1, BRAT1, ELAC2, TBL1XR1, PIGT, ZC3H15, TRMT61A, BTK, HSPA14, ACTN4, COA7, THOC3, GORASP2, PSMC5, VAMP8, CD300A, CLNS1A, UBP1, RNASE2, NXF1, VPS18, TGFB1, L2HGDH, ARHGAP1, RNF123, HCLS1, MSN, STK26, HNRNPL, CACYBP, APRT, ACIN1, LMNA, PSMB3, PLOD3, TCF25, MRPL45, GABPA, NOP56, NDUFB10, COMMD9, AP1M1, ANXA2, DHPS, EPHX1, CPNE3, RFTN1, RPL3, EIF2B5, CPSF1, CCAR2, NT5C, CTSZ, NCSTN, PPP5C, INSR, EML3, SF3B5, DPP7, NDUFS8, EMILIN1, LMAN1, GLO1, SNX27, CLIC4, GATAD2A, HNRNPD, NMT1, MRC2, MACROH2A1, SEC24A, XPO4, GNAS, PRKCD, METAP1, TCP1, SRPRB, RPS12, ASCC2, SGTA, DUS1L, NSF, PUS7, NDUFA12, IDH2, YARS2, MYO1G, NCOR1, ACADVL, EXOC4, STAT5B, MRPL44, IGF2BP3, MRRF, TNRC6B, RELA, RPS8, DHX16, ADO, UBE2T, NUP58, STRN, DYNC1H1, TOM1, GPD2, EEA1, PGP, EP300, CCNK, NELFA, GRSF1, OSBP, MDN1, ZNF512, HNRNPAB, NDUFV1, ACTG1, STX12, TMX4, CAP1, FBXO22, HDAC6, LYPLA2, CHP1, FAM91A1, COPG1, DECR1, ZNF326, BUB3, PDCD10, RSU1, EHMT1, HMGB1, CNOT9, CAPZA1, GTF2H1, ALDH9A1, NDUFB4, MAN2B1, SF3B3, TFG, ZNF787, EWSR1, SNAPIN, SMARCC2, MRPS34, SNRPD1, ABHD17B, PDE3B, TIMM10B, EPN1, SDHB, DHX15, ANP32A, MED24, CMPK1, DDX50, SMCHD1, IMPDH1, SRSF6, NADSYN1, H6PD, UQCRC1, ADSS2, TIMMDC1, TBL3, UCHL5, EIF3E, ABHD12, VPS28, SHPRH, PCK2, HADH, BCL2L13, CRNKL1, UTP4, ALDH1B1, LDHA, CDC37, NDRG3, RBM42, NFKB1, SACS, SAAL1, LY75, PDCD11, PELP1, PGAM1, YWHAB, USP4, U2SURP, RBM3, PRPF40A, RETSAT, PCBP1, RAB4A, RPSA, ATP2B4, RAD50, ITGB2, SRRT, BCKDHA, PDXK, HCK, GBE1, TYROBP, CBFB, LSS, DDX6, MMS22L, RCC1, SH3GLB1, TRPT1, UFL1, EPB41L3, NOSIP, CAT, HCCS, NDUFB5, FBL, GNS, PSMB10, DCTPP1, ATP6V1H, PAIP2, FNTA, ZC3HC1, STX18, IMMT, RNF214, SNX3, SYNCRIP, FKBP3, GRB2, GNL1, TAP1, RBM10, SDR39U1, ANP32E, THOC5, RAB3GAP2, GOLGA2, MTHFD2, RWDD4, NUDCD1, POGZ, UBR5, FH, MYO18A, TRIM16, RBM12B, SFXN1, QSOX2, RBMX, POLDIP3, EIPR1, XPO6, PUM1, EIF3M, MAPK14, ETFDH, IKBKG, SEC16A, PIK3AP1, THEM6, POLR2B, PSMD11, NOL6, NDUFA5, MAP2K2, GPX1, HMGCS1, UBXN1, ATP5F1C, UROD, CHCHD5, RECQL4, GAPVD1, PM20D2, RER1, TRIM72, DLAT, ZFR, UQCRFS1, ATP6V1F, USP11, UBAP2L, PREX1, PRKAR1A, OXSR1, ZYX, MCU, COQ9, CSTF2T, USP39, STRN4, STAT2, ADI1, MBOAT7, UQCR10, EFHD2, SGK3, CGREF1, ELMO1, OGDH, MRPL4, EFTUD2, RAF1, PTPRC, RBM27, UBE2O, PIGS, RPS20, RFC5, MCCC1, QKI, CABIN1, NDUFAF3, LUC7L3, ADISSP, CERS2, SPAST, RPP30, ADAR, INPP5K, CPSF2, KCNAB2, ANXA6, CSRP1, PNPLA6, FIP1L1, SNRPA1, YWHAZ, CCT4, ARL1, TRMT1, OTUB1, NOP2, CEBPZ, GDI1, POFUT1, NAA35, CLIC1, FAF1, NAAA, MRPS9, UTP14A, MTO1, FXR2, PSMD5, XPO7, METAP2, LRRC8D, ATP5MG, TOMM70, CTBP2, LCP1, TRMT1L, ELOB, PABPN1, CTPS1, CBL, LONP1, NCAPH, GIT2, SLC7A5, WDR3, TXNRD1, ATP2A2, CDC40, PPP2R5D, GANAB, ZC3H18, PSMC1, NAA15, MRPS30, ALOX12, RPL10A, RAD23A, SF3A1, ECHDC1, AP1B1, BCAS2, NUDT16L1, ISOC2, DCTN4, EIF4B, CZIB, ZNF318, NOL11, TES, CTSD, SRP14, RAD23B, DLST, XRN1, PPP6R3, ELP1, PCIF1, SNRPF, NUP133, YY1, ATP1A1, TBCC, PCBP2, HARS1, AHSA1, GNAQ, ATL3, TNFRSF8, HPDL, GLB1, HSP90B1, CNPY2, ATIC, TOR2A, RNF2, PLEC, PRDX1, VIM, GRK2, DDX20, MYG1, MYBBP1A, SRM, BCAT2, SLTM, ADK, CSTF1, GCN1, PSMA2, WASHC4, SMU1, APEH, MAN2C1, EIF3H, NDUFS5, IKBKB, ARFGEF1, PAPSS1, GRN, TKT, TMSB4X, GID8, SH3BGRL, EIF5B, IRAK3, NDC1, PNPO, ERO1A, PDHB, PDXP, AUP1, GNB1, AATF, ALDH16A1, PSMD14, ITPA, PRKDC, KHSRP, SCYL1, SRSF11, PTGR1, SRSF2, MAT2A, ORC2, BAZ1B, MRTO4, GTPBP4, TRAPPC8, TCEA1, HEXA, ATG13, AZU1, PPA2, DDX42, RANBP9, SMAD4, SUZ12, NSUN2, MYL6, EEFSEC, CTNNBL1, ST3GAL1, SCFD1, NAPA, PPP1R7, DHODH, PYGL, PTGES2, DDX56, CFL1, RALGAPB, WDR43, PDIA6, CHD2, CDK9, CASP3, KDM1A, ABHD16A, HNRNPR, AKR1B1, CPNE1, DNM2, MRPS22, GSK3A, HSPA4, SUPT6H, PDLIM1, RING1, NONO, RUVBL2, INTS3, MKRN2, PPP6C, PYCR1, FKBP1A, PCID2, LRSAM1, BLMH, HEATR3, PTCD3, ACTR1A, SAMSN1, CUL2, VASP, PTBP1, RPS11, CAPN2, TMED10, HDLBP, SUPT16H, NKRF, VDAC3, NUP188, LRCH1, CLPB, POLD1, U2AF1, SASH3, HEATR1, WBP11, FDXR, PRMT7, PPM1A, TUBA1B, ATG7, VRK3, MARK2, EIF2B2, GALE, DCAF1, KPNA4, ITGAL, DOHH, PRKD2, SRPK1, TUBB4B, RPL21, C8orf82, TYMP, AAMP, EIF4G3, MOCS3, GCDH, MRPL53, DGKZ, VCPIP1, KPNA2, TPT1, IMPDH2, GAR1, STT3B, RAB11FIP1, PRDX3, RPL15, PSMC3, P4HB, CANX, TIAL1, AARS1, TST, ACSL4, S100A11, HSPB1, SNX6, NUP107, DUSP23, RASA3, GEMIN5, MCM3AP, STING1, PSMA4, LYZ, PPP1R18, RNF20, GSDMD, LUC7L2, MORF4L1, IQGAP2, UBXN7, STAG2, ACO2, NEIL3, BTF3, CYFIP1, DIS3L, SEL1L, CSE1L, AGPS, HNRNPM, CACTIN, XAF1, THOP1, TXNDC5, MTMR6, PUM3, ELP4, SON, LAMP1, NCAPD3, GMPS, SUB1, RPL10, EARS2, MACF1, YWHAG, SLC25A6, UTP15, SERBP1, LARS2, RABGGTA, CTR9, SUPV3L1, ZPR1, CCDC47, SRSF9, UBE3A, NSDHL, DDX39B, MTRR, RBM14, COLGALT1, MOB3A, RPL18, NCKIPSD, UGP2, COPA, ISY1, GLYR1, HYOU1, PSMA6, RPN2, DNAJC13, CLTA, XRCC5, SLIRP, RPL8, TRIM65, NDUFS1, TIA1, BKGD, SF3A3, EDC3, SERPINB1, LZTFL1, TPM4, ALYREF, DDB1, VPS33B, DBR1, MCMBP, HDGF, ETFA, VPS13C, PAICS, SEC23B, SPTBN1, PAFAH1B3, XAB2, DDX18, HIBADH, DIS3, NSMCE4A, NUDT8, FRYL, POLG, NUMA1, HDAC10, STK10, PGLS, AP2B1, EIF4E2, PDLIM7, SMARCC1, KATNB1, SDF4, SARNP, PARK7, HSP90AA1, PGK1, PPIB, UQCC4, MYO9B, STOM, SMARCA5, COX6B1, SUGP2, HMGB2, WDR81, TALDO1, SNRNP40, ANXA7, ASMTL, IFT122, DDX55, OXR1, LAGE3, PAK2, MYH9, HADHA, NAA25, XPO1, SIRT5, PLAA, METTL13, CNOT1, PLA2G4A, PHKA2, PSMD1, ADA2, FAM120A, HPRT1, ENO1, CCAR1, PTGES3, PEBP1, AP2M1, ARIH2, RFC2, EIF2S1, ACOX1, GOLGA5, ZFC3H1, G6PD, MON1B, WDR55, RPS21, PTK2B, EML4, CTH, PAK1, UQCRQ, CCDC88B, ANKRD44, MLST8, KTN1, WDR82, IKZF1, TBCA, UBE4B, CDC5L, TRMT112, SNRPA, PRPF38A, NANS, FLOT2, RNPS1, TOE1, CDC42, IQGAP1, DNAJC3, ARF4, PFKL, DEK, CES1, RPL30, GDI2, CKS1B, TIPRL, WDHD1, SIPA1, NAA10, H3C1, RMND5A, PLCB3, PARVG, USP10, CPNE2, BCL11A, APPL1, PRMT5, SYTL1, HAT1, HAX1, GON7, PLCG2, MRPL50, NCBP2, POLDIP2, SHMT2, PXK, ALKBH7, RPE, LRPAP1, ARMC1, EXOSC2, NUP160, EIF3K, PTMA, ADH5, APBB1IP, NUP62, ARHGEF2, DRG2, PPA1, PSMD3, SURF6, NAMPT, RNASEH2A, GLG1, NAXE, HDAC1, ARHGAP17, THOC2, DDX21, RPL11, ATAD2, ACTN1, SF3B2, ABRACL, EPX, ALG11, ABHD10, OGFR, ESYT1, HMGB3, C6orf120, NVL, SNX1, ANXA1, UHRF2, ELP3, GDPGP1, GBF1, G3BP2, NDUFA13, CAPNS1, MCTS1, STRAP, BEND3, HNRNPC, FARSA, MRPL38, UBR7, PFKP, KIF2A, ERCC4, ATP13A1, ACADM, CFAP298, COPB1, UBR2, LMAN2L, SETX, ZYG11B, CPT1A, RUVBL1, SEC24D, SMARCA2, ME2, FLII, ACLY, CEP41, SEC22B, SMPD4, SEPHS2, PPP3CA, TBL2, LAT2, PICALM, PGD, BZW1, RIC8A, SOD2, GTF2F1, POLR2G, LILRB4, IRF3, RPL7A, SWAP70, RPS19, GFM2
